Paper: PMC6892744 (part 2 of 2)
Gene lists read by software from the paper's tables and supplementary files (Rummagene). Names were converted to human gene symbols, whatever the organism studied; row order is not kept.

Column: 41436_2019_585_MOESM3_ESM.xlsx-SysID_ID_gene_list_06112018-Ensembl_id
Caption: levels compared with controls (log2 fold changes p.[Arg368Cys]: −0.83; p.[Arg342Cys]: −0.02; p.[Glu336Gln]: −0.2) (Table **S2**)  Supplementary TableS2
Genes (2055): A2ML1, AACS, AARS1, AARS2, AASS, ABAT, ABCA13, ABCA2, ABCA5, ABCC8, ABCC9, ABCD1, ABCD4, ABHD5, ABHD6, ABI2, ABL1, ACACA, ACACB, ACAD9, ACADS, ACADSB, ACAT1, ACBD5, ACBD6, ACER3, ACO2, ACOX1, ACOX2, ACP5, ACSF3, ACSL4, ACTB, ACTG1, ACTL6A, ACTL6B, ACVR1, ACY1, ACY3, ADAM22, ADAM28, ADAM33, ADAR, ADAT3, ADCY5, ADD3, ADGRG1, ADGRG2, ADGRL1, ADIPOR1, ADK, ADNP, ADPRS, ADRA2B, ADSL, AFF2, AFF3, AFF4, AFG2A, AFG3L2, AGA, AGAP1, AGBL2, AGMO, AGO1, AGPAT2, AGPS, AGTPBP1, AGTR2, AHCY, AHDC1, AHI1, AHSG, AIFM1, AIMP1, AIMP2, AK1, AKT3, ALDH18A1, ALDH1A3, ALDH3A2, ALDH4A1, ALDH5A1, ALDH6A1, ALDH7A1, ALDOA, ALG1, ALG11, ALG12, ALG13, ALG2, ALG3, ALG6, ALG8, ALG9, ALMS1, ALPK1, ALS2, AMER2, AMHR2, AMMECR1, AMPD2, AMT, AMZ2, ANAPC2, ANK2, ANK3, ANKH, ANKHD1, ANKLE2, ANKRD11, ANO10, ANO5, AP1S1, AP1S2, AP3B1, AP3B2, AP3S2, AP4B1, AP4E1, AP4M1, AP4S1, APC2, APP, APPL2, APTX, AQP4, ARCN1, AREL1, ARFGEF2, ARFGEF3, ARG1, ARHGAP15, ARHGAP21, ARHGAP31, ARHGAP32, ARHGAP33, ARHGEF2, ARHGEF6, ARHGEF9, ARID1A, ARID1B, ARID2, ARIH1, ARL13B, ARL14EP, ARL6, ARL6IP1, ARMC9, ARSA, ARSL, ARV1, ARX, ASAH1, ASCC1, ASCC3, ASCL1, ASH1L, ASH2L, ASL, ASNS, ASPA, ASPM, ASS1, ASTN1, ASTN2, ASXL1, ASXL2, ASXL3, ATAD1, ATAD3A, ATCAY, ATF7IP, ATG5, ATIC, ATM, ATN1, ATP10D, ATP13A1, ATP1A2, ATP1A3, ATP1B1, ATP2A1, ATP2A2, ATP2B3, ATP2C2, ATP5F1D, ATP6AP2, ATP6V0A2, ATP6V1B2, ATP7A, ATP8A2, ATPAF2, ATR, ATRN, ATRX, AUH, AUTS2, AVPR2, B3GALNT2, B3GLCT, B4GALNT1, B4GALT1, B4GALT7, B4GAT1, B9D2, BAZ1A, BBIP1, BBS10, BBS12, BBS2, BBS4, BBS5, BBS7, BBS9, BCAP31, BCAS3, BCHE, BCKDHA, BCKDHB, BCKDK, BCL11A, BCL11B, BCOR, BCORL1, BCS1L, BDH1, BDNF, BLM, BLTP1, BMP4, BOD1, BOLA3, BPIFB6, BPTF, BRAF, BRAT1, BRD3, BRD4, BRF1, BRPF1, BRSK2, BRWD1, BRWD3, BSCL2, BSN, BTD, BTF3, BTN1A1, BTN2A2, BTN3A2, BUB1B, C12orf57, C16orf90, C1QBP, C22orf31, C2CD3, C9orf72, CA2, CA5A, CA8, CACNA1A, CACNA1C, CACNA1D, CACNA1E, CACNA1G, CACNA1H, CACNA2D1, CACNA2D2, CACNA2D3, CACNB2, CACNG2, CACNG7, CAD, CADPS, CADPS2, CAMK2A, CAMK2B, CAMK2G, CAMTA1, CAPN10, CAPN12, CAPN3, CAPN9, CAPS, CAPS2, CARNMT1, CARS2, CASK, CASP2, CBL, CBS, CBX4, CC2D1A, CC2D2A, CCAR2, CCBE1, CCDC174, CCDC186, CCDC22, CCDC78, CCDC82, CCDC88A, CCDC88C, CCNA2, CCND2, CCNH, CCNL2, CCNT2, CD163L1, CD96, CDC42, CDC42BPB, CDC45, CDH15, CDH4, CDK10, CDK13, CDK16, CDK5, CDK5R1, CDK5RAP2, CDK6, CDK9, CDKL5, CDKN2AIP, CDON, CELSR2, CENPE, CENPF, CEP104, CEP120, CEP131, CEP135, CEP152, CEP19, CEP290, CEP41, CEP55, CEP57, CEP63, CEP76, CEP83, CEP85, CEP89, CEP97, CERT1, CFAP418, CFAP44, CHAF1B, CHAMP1, CHD1L, CHD2, CHD3, CHD4, CHD5, CHD7, CHD8, CHKB, CHL1, CHMP1A, CHMP2A, CHP1, CHRNA4, CHRNA7, CHRNB2, CHST5, CIC, CINP, CIP2A, CIT, CKAP2L, CKAP5, CLCN4, CLHC1, CLIC2, CLIP1, CLMN, CLN5, CLN6, CLN8, CLP1, CLPB, CLPTM1, CLSTN2, CLTC, CNKSR1, CNKSR2, CNNM2, CNOT3, CNOT4, CNPY3, CNTN3, CNTN4, CNTN5, CNTNAP1, CNTNAP2, CNTNAP4, COA3, COA8, COG1, COG4, COG5, COG6, COG7, COG8, COL18A1, COL27A1, COL3A1, COL4A1, COL4A2, COLEC11, COQ2, COQ4, COQ5, COQ8A, COQ9, COX10, COX14, COX15, COX20, COX6B1, COX8A, CPAP, CPE, CPLANE1, CPLX1, CPNE6, CPS1, CPT1A, CRADD, CRB2, CRBN, CREBBP, CRIPTO, CRLF1, CRPPA, CRYL1, CSNK2A1, CSPP1, CSTB, CSTF2T, CTBP1, CTC1, CTCF, CTDP1, CTNNA2, CTNNB1, CTNND1, CTNND2, CTSA, CTSD, CTTNBP2, CTU2, CUL3, CUL4B, CUX1, CUX2, CWF19L1, CX3CR1, CYB5R3, CYFIP1, CYFIP2, CYP27A1, CYP2U1, D2HGDH, DAG1, DARS1, DARS2, DBT, DCAF17, DCC, DCHS1, DCPS, DCTN2, DCTN5, DCX, DDC, DDHD2, DDOST, DDX11, DDX3X, DDX50, DDX59, DEAF1, DENND2A, DENND5A, DEPDC5, DGKZ, DHCR24, DHCR7, DHDDS, DHFR, DHRS3, DHTKD1, DHX30, DHX37, DIAPH1, DIAPH2, DIP2A, DIP2B, DIP2C, DISP3, DKC1, DLAT, DLC1, DLD, DLG2, DLG3, DLG4, DLGAP1, DLL1, DLL4, DLX6, DMBT1, DMBX1, DMD, DMKN, DMPK, DMXL2, DNA2, DNAH3, DNAJC12, DNAJC19, DNAJC6, DNHD1, DNM1, DNM1L, DNM3, DNMT3A, DNMT3B, DOCK3, DOCK6, DOCK7, DOCK8, DOLK, DONSON, DOP1A, DPAGT1, DPF2, DPH1, DPM1, DPM2, DPM3, DPP6, DPYD, DPYSL2, DPYSL3, DRP2, DSCAM, DST, DUOX1, DVL2, DYM, DYNC1H1, DYRK1A, DYRK4, EARS2, EBF3, ECHS1, ECI1, ECM2, EDC3, EED, EEF1A2, EEF1B2, EEF1D, EFCAB5, EFNB2, EFTUD2, EGR1, EHMT1, EI24, EIF2AK3, EIF2S3, EIF4A2, EIF4G1, ELMO2, ELOVL4, ELP2, EMC1, EMC8, EML1, EML3, EMX2, ENO2, ENTPD1, EOGT, EP300, EPB41L1, EPB41L4A, EPG5, EPHB2, EPHB6, EPRS1, ERCC1, ERCC2, ERCC3, ERCC4, ERCC5, ERCC6, ERCC6L2, ERCC8, ERF, ERLIN2, ERMARD, ESCO2, ETHE1, EXOSC2, EXOSC3, EXOSC5, EXOSC8, EXOSC9, EXT2, EXTL3, EZH2, EZR, FA2H, FAAH2, FAM120AOS, FAM177A1, FAM20C, FAM222A, FAM234B, FAM8A1, FAM91A1, FANCA, FANCB, FANCC, FANCD2, FANCE, FANCF, FANCG, FANCL, FANCM, FAR1, FARS2, FASN, FAT4, FBXL4, FBXO10, FBXO11, FBXO28, FBXO31, FBXO47, FCRL6, FDFT1, FDPS, FDXR, FERRY3, FEZF2, FGD1, FGF12, FGF14, FGFR1, FGFR2, FGFR3, FH, FHIP2A, FIBP, FIG4, FKRP, FKTN, FLG, FLNA, FLVCR1, FLVCR2, FMN2, FMO4, FMOD, FMR1, FNDC3A, FOLR1, FOXG1, FOXP1, FOXP2, FOXRED1, FRAS1, FREM2, FREM3, FRMD4A, FRMPD4, FRY, FSCN1, FTO, FTSJ1, FUCA1, FUT8, FXR1, FZD3, G6PD, GABBR2, GABRA1, GABRA2, GABRA3, GABRB1, GABRB2, GABRB3, GABRG2, GAD1, GALC, GALE, GALNT18, GALNT2, GALT, GAMT, GARNL3, GATAD2B, GATM, GBA2, GCC2, GCDH, GCH1, GCN1, GCSH, GDI1, GEMIN4, GEMIN7, GFAP, GFER, GFM1, GFPT2, GGN, GIGYF1, GIGYF2, GIMAP8, GJA1, GJC2, GK, GLB1, GLDC, GLI2, GLI3, GLRA1, GLRA2, GLS, GLUL, GLYCTK, GM2A, GMNN, GMPPA, GMPPB, GNAI1, GNAI2, GNAO1, GNAQ, GNAS, GNB1, GNB5, GNE, GNPAT, GNPTAB, GNS, GOLGA2, GON4L, GPAA1, GPC3, GPHN, GPI, GPM6A, GPR139, GPR37, GPS1, GPSM2, GPT2, GRAMD1B, GRIA1, GRIA2, GRIA3, GRIA4, GRID2, GRIK2, GRIK4, GRIN1, GRIN2A, GRIN2B, GRIN2D, GRM1, GRM7, GSPT2, GSS, GTF2E2, GTF2H5, GTF3C1, GTF3C3, GTPBP2, GTPBP3, GUCY2D, GUF1, GUSB, H1-2, H1-4, H3-3A, H3-4, H4C2, HACE1, HACL1, HAX1, HCCS, HCFC1, HCN1, HCN2, HCN4, HCRT, HDAC1, HDAC3, HDAC4, HDAC6, HDAC8, HECW2, HELZ, HEMK1, HEPACAM, HERC1, HERC2, HESX1, HEXA, HEXB, HGSNAT, HHAT, HIBCH, HID1, HIKESHI, HIRA, HIVEP2, HIVEP3, HK1, HLCS, HMCN2, HMG20A, HMGB3, HMGCL, HMGCLL1, HNF1B, HNMT, HNRNPH1, HNRNPH2, HNRNPK, HNRNPL, HNRNPR, HNRNPU, HOXA1, HPD, HPRT1, HRAS, HSD17B10, HSD17B4, HSPD1, HSPG2, HTR2A, HTR7, HTRA2, HTT, HUWE1, HYCC1, HYLS1, IARS1, IBA57, ICE2, IDH2, IDS, IDUA, IER3IP1, IFIH1, IFT172, IFT27, IFT57, IGBP1, IGF1, IGFBP4, IKBKG, IL1R2, IL1RAPL1, ILF2, ILF3, IMMP2L, IMPA1, INA, INO80, INPP4A, INPP5E, INPP5K, INTS1, INTS13, INTS8, IQSEC2, IRF2BPL, IRX5, ISCA1, ISCA2, ITCH, ITGA11, ITGA7, ITGAV, ITIH6, ITPA, ITPR1, ITSN1, IVD, JAG1, JAM3, KALRN, KANK1, KANSL1, KARS1, KAT6A, KAT6B, KATNAL2, KATNB1, KATNIP, KCNA1, KCNA2, KCNA4, KCNC1, KCNC3, KCND3, KCNH1, KCNJ10, KCNJ11, KCNJ6, KCNK4, KCNK9, KCNMA1, KCNQ2, KCNQ3, KCNQ5, KCNT1, KCNT2, KCNV1, KCTD18, KCTD3, KCTD7, KDM1A, KDM5A, KDM5B, KDM5C, KDM6A, KDM6B, KIAA0232, KIAA0586, KIAA0753, KIDINS220, KIF11, KIF14, KIF15, KIF16B, KIF1A, KIF23, KIF26A, KIF2A, KIF4A, KIF5C, KIF7, KIFBP, KIRREL3, KLHL15, KLHL24, KLHL27, KLHL33, KLHL40, KLHL7, KMT2A, KMT2B, KMT2C, KMT2D, KMT2E, KMT5B, KNL1, KPNA7, KPTN, KRABD4, KRAS, L1CAM, L2HGDH, LAGE3, LAMA1, LAMA2, LAMA5, LAMB1, LAMC1, LAMC3, LAMP2, LARGE1, LARP7, LARS2, LAS1L, LDB3, LENG8, LGI3, LGI4, LIAS, LIG4, LINGO1, LINS1, LIPT2, LMAN2L, LMNB2, LMTK3, LNPK, LONP1, LPIN3, LRCH3, LRFN5, LRP1, LRP1B, LRP2, LRPPRC, LRRC7, LRRIQ3, LRRK1, LTN1, LYRM7, LYST, LZTFL1, LZTR1, MAB21L2, MADD, MAF, MAG, MAGEA11, MAGED2, MAGEL2, MAGI2, MAGT1, MAMDC2, MAN1B1, MAN2B1, MAN2B2, MANBA, MAOA, MAP1B, MAP2, MAP2K1, MAP2K2, MAP3K20, MAP3K7, MAP4K4, MAPK1, MAPK10, MAPK8, MASP1, MAST1, MAT1A, MATN4, MBD5, MBNL3, MBOAT7, MBTPS2, MCCC1, MCCC2, MCEE, MCM3AP, MCOLN1, MCPH1, MCTP2, MDGA2, MDH2, MDM2, MECP2, MECR, MED12, MED13, MED13L, MED17, MED23, MED25, MEF2C, MEGF8, MEGF9, MEIS2, MELK, METTL23, METTL4, METTL5, MFF, MFSD11, MFSD2A, MFSD8, MGAT2, MGME1, MIB1, MICOS13, MICU1, MICU2, MID1, MID2, MIPEP, MKKS, MKS1, MLC1, MLYCD, MMAA, MMAB, MMACHC, MMADHC, MMUT, MN1, MOCS1, MOCS2, MOGS, MPDU1, MPDZ, MPHOSPH8, MPI, MPLKIP, MPV17, MROH5, MRPL10, MRPL3, MRPS22, MRPS34, MRPS35, MRTFB, MSL3, MSMO1, MSS51, MSTO1, MTDH, MTF1, MTFMT, MTHFR, MTHFS, MTIF2, MTMR9, MTO1, MTOR, MTR, MTRFR, MTRR, MTSS2, MUC3A, MVK, MXRA8, MYCN, MYH10, MYH13, MYO18B, MYO1A, MYO1H, MYO5A, MYOCD, MYT1L, NAA10, NAA15, NAA35, NACC1, NAGA, NAGLU, NAGS, NALCN, NANS, NAPB, NAPRT, NARS2, NAT10, NAXE, NBEA, NBN, NCAPD2, NCAPD3, NCAPH, NCKAP1, NCKAP5, NCOR1, NDE1, NDP, NDST1, NDUFA1, NDUFA10, NDUFA11, NDUFA12, NDUFA2, NDUFAF1, NDUFAF2, NDUFAF3, NDUFAF4, NDUFAF5, NDUFB11, NDUFB3, NDUFB8, NDUFB9, NDUFS1, NDUFS2, NDUFS3, NDUFS4, NDUFS6, NDUFS7, NDUFS8, NDUFV1, NDUFV2, NEB, NECAP1, NECAP2, NECTIN1, NEDD4L, NEO1, NEU1, NEURL4, NEXMIF, NF1, NFASC, NFIA, NFIB, NFIX, NFU1, NFXL1, NGFR, NGLY1, NHS, NID1, NIN, NIPBL, NKX2-1, NLGN2, NLGN3, NLGN4X, NLGN4Y, NLRP3, NLRP4, NMNAT2, NONO, NOTCH1, NPC1, NPC2, NPHP1, NPRL2, NPRL3, NR1I3, NR2F1, NR3C2, NR4A2, NRAS, NRG3, NRXN1, NRXN2, NRXN3, NSD1, NSD2, NSDHL, NSMCE3, NSUN2, NT5C2, NTN1, NTNG1, NTNG2, NTRK1, NTRK2, NUAK1, NUBPL, NUDT2, NUP107, NUP62, NUS1, OAT, OBSCN, OCLN, OCM2, OCRL, OFD1, OGDHL, OGT, OPHN1, OR2A12, ORC1, OTC, OTUD5, OTUD6B, P4HA3, PACS1, PACS2, PAFAH1B1, PAH, PAK3, PANK2, PARD3B, PARP1, PARS2, PAX1, PAX5, PAX6, PAX7, PAX8, PC, PCBP1, PCCA, PCCB, PCDH12, PCDH19, PCDHA13, PCDHB4, PCDHGA10, PCGF2, PCLO, PCNT, PCOLCE, PDCD1, PDE10A, PDE4D, PDE4DIP, PDE6D, PDHA1, PDHX, PDP1, PDPR, PDSS1, PDSS2, PECR, PEPD, PET117, PEX1, PEX10, PEX11B, PEX12, PEX13, PEX14, PEX16, PEX19, PEX2, PEX26, PEX3, PEX5, PEX6, PEX7, PGA5, PGAM5, PGAP1, PGAP2, PGAP3, PGK1, PGM1, PGM3, PHACTR1, PHF2, PHF21A, PHF6, PHF8, PHGDH, PHIP, PHLPP1, PIANP, PIDD1, PIEZO2, PIGA, PIGC, PIGG, PIGH, PIGL, PIGM, PIGN, PIGO, PIGP, PIGS, PIGT, PIGV, PIGW, PIGY, PIK3C3, PIK3CA, PIK3R1, PIK3R2, PIP5K1A, PITX3, PIWIL1, PLA2G6, PLAA, PLCB1, PLCB3, PLCD1, PLCH2, PLEKHG2, PLIN1, PLK2, PLK4, PLOD3, PLP1, PLPBP, PLPPR4, PLXNB1, PMM2, PMPCA, PNKP, PNP, PNPT1, POC1A, POFUT1, POGZ, POLA1, POLG, POLR1C, POLR3A, POLR3B, POLRMT, POMGNT1, POMGNT2, POMK, POMT1, POMT2, POR, PORCN, POU1F1, POU3F2, PPFIA1, PPFIBP1, PPM1D, PPOX, PPP1CB, PPP1R15B, PPP1R21, PPP1R35, PPP2R1A, PPP2R5B, PPP2R5C, PPP2R5D, PPP3CA, PPRC1, PPT1, PQBP1, PREP, PREPL, PRICKLE1, PRICKLE2, PRIMA1, PRKAR2B, PRKCG, PRKD1, PRKN, PRKRA, PRMT7, PRMT9, PROCA1, PRODH, PROX2, PRPS1, PRR12, PRRT2, PRRX1, PRSS12, PRUNE1, PSAP, PSMA7, PSPH, PTCH1, PTCHD1, PTDSS1, PTEN, PTF1A, PTH2R, PTK7, PTPN11, PTPN23, PTPN4, PTPRK, PTPRT, PTRH2, PTS, PUF60, PUM1, PUM2, PURA, PUS1, PUS3, PUS7, PYCR1, PYCR2, QARS1, QDPR, QRICH1, QRSL1, RAB11A, RAB11B, RAB18, RAB23, RAB27A, RAB2A, RAB39B, RAB3GAP1, RAB3GAP2, RAB40AL, RABGGTA, RABL6, RAC1, RAC3, RAD21, RAD21L1, RAF1, RAI1, RALGAPA1, RALGDS, RANBP2, RAPGEF1, RARB, RARS1, RARS2, RBBP8, RBFOX1, RBM10, RBM28, RBMS3, RBMX, RBPJ, RCAN1, RCBTB1, RDH11, RELN, RERE, RFT1, RGL1, RGMA, RGR, RGS6, RGS7, RHOBTB2, RIMS1, RIN2, RIPPLY1, RIT1, RLIM, RMND1, RMP64, RNASEH2A, RNASEH2B, RNASEH2C, RNASET2, RNF113A, RNF125, RNF135, RNF168, RNF38, RNF5, RNFT2, RO60, ROCK2, ROGDI, RORA, RORB, ROS1, RPGRIP1L, RPH3A, RPIA, RPL10, RPLP1, RPS23, RPS6KA3, RRM2B, RSPRY1, RTEL1, RTTN, RUBCN, RUSC2, RXRB, RXYLT1, RYR2, RYR3, SACS, SALL1, SAMD9, SAR1B, SARS1, SASS6, SATB2, SBDS, SBF1, SC5D, SCAPER, SCG2, SCGN, SCN10A, SCN1A, SCN1B, SCN2A, SCN3A, SCN8A, SCO1, SCP2, SCUBE2, SCYL1, SDCCAG8, SDHA, SDHAF1, SDHB, SDK2, SEC16A, SEC23IP, SEC24D, SEC61A1, SEMA3E, SEMA6B, SEPSECS, SEPTIN6, SERAC1, SET, SETBP1, SETD1A, SETD1B, SETD2, SETD5, SF1, SFXN4, SGCE, SGMS1, SGPL1, SGSH, SGSM3, SHANK1, SHANK2, SHANK3, SHH, SHOC2, SHROOM4, SIAH1, SIK1, SIL1, SIN3A, SIRT2, SIX3, SIX4, SKA1, SKI, SKIDA1, SLAIN1, SLC12A2, SLC12A5, SLC12A6, SLC13A5, SLC16A2, SLC17A5, SLC18A2, SLC19A3, SLC1A1, SLC1A2, SLC1A4, SLC25A1, SLC25A12, SLC25A15, SLC25A16, SLC25A19, SLC25A20, SLC25A22, SLC25A23, SLC25A24, SLC25A26, SLC25A39, SLC25A4, SLC25A42, SLC2A1, SLC30A5, SLC31A1, SLC33A1, SLC35A1, SLC35A2, SLC35A3, SLC35C1, SLC39A14, SLC39A6, SLC39A8, SLC44A1, SLC45A1, SLC46A1, SLC4A4, SLC5A7, SLC6A1, SLC6A17, SLC6A3, SLC6A8, SLC6A9, SLC7A10, SLC7A7, SLC9A1, SLC9A6, SLC9A7, SLCO1C1, SLK, SMAD4, SMARCA1, SMARCA2, SMARCA4, SMARCB1, SMARCC2, SMARCE1, SMC1A, SMC3, SMOC1, SMPD1, SMS, SMYD5, SNAP25, SNAP29, SNAPIN, SNIP1, SNRPB, SNTG1, SNX14, SNX27, SNX3, SOBP, SON, SOS1, SOS2, SOX10, SOX11, SOX2, SOX3, SOX4, SOX5, SP2, SPAG17, SPART, SPAST, SPATA13, SPDL1, SPECC1L, SPG11, SPOCK1, SPOUT1, SPR, SPRED1, SPTAN1, SPTBN2, SPTBN4, SQSTM1, SRCAP, SRD5A3, SRGAP3, SRP54, SRPX2, SSR4, SSTR1, ST3GAL3, ST3GAL5, ST7, STAG1, STAG2, STAMBP, STARD9, STIL, STIM1, STK32C, STRA6, STRADA, STT3A, STT3B, STX1A, STX1B, STX3, STXBP1, STXBP5, STYXL1, SUCLA2, SUCLG1, SUFU, SUMF1, SUMF2, SUOX, SURF1, SV2A, SV2C, SVEP1, SVIL, SYCN, SYDE2, SYN1, SYNCRIP, SYNE1, SYNGAP1, SYNJ1, SYNRG, SYP, SYT1, SYT14, SZT2, TAB2, TACO1, TADA1, TAF1, TAF1L, TAF2, TAF6, TANC2, TANGO2, TAOK1, TAT, TBC1D20, TBC1D23, TBC1D24, TBC1D8, TBCD, TBCK, TBL1XR1, TBP, TBR1, TBX2, TBX6, TCF12, TCF20, TCF4, TCF7L2, TCN2, TCTN1, TCTN2, TCTN3, TDP1, TDP2, TECPR2, TECR, TELO2, TENM2, TET1, TET3, TFG, TG, TGFBR1, TGFBR2, TGIF1, TGM3, TH, THOC2, THOC6, THRA, THRB, THSD7A, THUMPD1, TIMM50, TIMM8A, TKT, TLE1, TLK2, TM2D3, TM4SF19, TM4SF20, TMCO1, TMED7-TICAM2, TMEM132D, TMEM135, TMEM138, TMEM147, TMEM165, TMEM216, TMEM222, TMEM231, TMEM237, TMEM260, TMEM67, TMEM70, TMEM87B, TMEM92, TMEM94, TMTC3, TNIK, TNKS, TNN, TNPO2, TNPO3, TNR, TNRC6B, TNS3, TOE1, TOP2B, TOP3A, TOP3B, TP53, TPI1, TPO, TPP1, TRAF7, TRAIP, TRAP1, TRAPPC10, TRAPPC11, TRAPPC12, TRAPPC2L, TRAPPC6B, TRAPPC9, TRERF1, TREX1, TRIM17, TRIM32, TRIM36, TRIM37, TRIM47, TRIM8, TRIO, TRIP12, TRIP4, TRIT1, TRMT1, TRMT10A, TRMT10C, TRPM6, TRPS1, TRRAP, TSC1, TSC2, TSEN15, TSEN2, TSEN34, TSEN54, TSFM, TSHB, TSHZ3, TSPAN18, TSPAN7, TTC1, TTC19, TTC28, TTC8, TTI1, TTI2, TTN, TUB, TUBA1A, TUBA3E, TUBA8, TUBAL3, TUBB, TUBB2A, TUBB2B, TUBB3, TUBB4A, TUBG1, TUBGCP2, TUBGCP4, TUBGCP6, TUSC3, TUT1, TWIST1, TWNK, TXNRD2, U2AF2, UBA5, UBA7, UBE2A, UBE2H, UBE2J2, UBE3A, UBE3B, UBE3C, UBE4A, UBN2, UBQLN1, UBR1, UBR4, UBR7, UBTD2, UBTF, UFC1, ULK2, UMPS, UNC13A, UNC45A, UNC45B, UNC80, UPB1, UPF1, UPF3B, UROC1, USP15, USP2, USP27X, USP44, USP7, USP9X, VAC14, VAMP4, VARS1, VARS2, VAX1, VCP, VLDLR, VMA12, VMA22, VPS11, VPS13B, VPS36, VPS37A, VPS53, VRK1, VWA3B, WAC, WARS2, WASF1, WASHC4, WASHC5, WDFY3, WDPCP, WDR13, WDR26, WDR35, WDR4, WDR45, WDR45B, WDR5, WDR62, WDR73, WDR81, WDR93, WFDC1, WFS1, WIPI2, WNT1, WT1, WWOX, WWP2, XIRP1, XPA, XPNPEP2, XRCC4, XRRA1, XYLT2, YARS1, YME1L1, YTHDF1, YWHAG, YWHAZ, YY1, YY1AP1, ZBTB11, ZBTB16, ZBTB18, ZBTB20, ZBTB40, ZC3H14, ZC3H4, ZC4H2, ZCCHC8, ZDHHC15, ZDHHC9, ZEB2, ZFAND2B, ZFAT, ZFHX4, ZFYVE26, ZIC2, ZMYM3, ZMYM5, ZMYM6, ZMYND11, ZNF148, ZNF292, ZNF335, ZNF41, ZNF420, ZNF423, ZNF526, ZNF528, ZNF589, ZNF592, ZNF599, ZNF668, ZNF711, ZNF713, ZNF804A, ZNF81, ZSCAN25, ZSWIM6, ZSWIM8
